Paper: PMC11612289 (part 2 of 3)
Gene lists read by software from the paper's tables and supplementary files (Rummagene). Names were converted to human gene symbols, whatever the organism studied; row order is not kept.

Column: 41467_2024_54874_MOESM4_ESM.xlsx-Fig_1d-Fig_1d
Genes (2361): A2M, A2ML1, AADACL2, AARD, ABCA12, ABCA13, ABCA3, ABCA4, ABCA9, ABCC11, ABCC12, ABCD1, ABCD2, ABI3BP, ABLIM3, ACAP1, ACE, ACER1, ACKR1, ACKR5, ACOX2, ACOXL, ACP7, ACSL5, ACSM1, ACSM5, ADAM28, ADAMDEC1, ADAMTS20, ADAMTSL3, ADAMTSL5, ADARB1, ADCY5, ADGRA1, ADGRB3, ADGRD2, ADGRE1, ADGRF4, ADGRG2, ADGRG5, ADGRL4, ADH1B, ADH1C, ADH7, ADORA2A, ADRA1A, ADRA1B, ADRA2A, ADRA2B, ADRB2, AFF2, AGER, AGR3, AGRP, AGTR2, AHCYL2, AHNAK2, AICDA, AIRE, AKAP14, AKAP5, AKR1B10, AKR1B15, AKR1C1, AKR1C3, AKR1C4, AKR1C8, ALAS2, ALDH1A2, ALDH1L1, ALDH3A1, ALG3, ALK, ALKAL2, ALOX12B, ALOX15, ALOX15B, ALOXE3, ALPG, ALPK2, ALPL, ALPP, ALX1, ALX3, AMER2, AMHR2, AMIGO2, AMPD1, AMTN, ANGPTL4, ANGPTL5, ANGPTL7, ANK1, ANKRD18B, ANKRD2, ANKRD29, ANKRD34B, ANKRD34C, ANKRD55, ANKRD62, ANKRD66, ANO3, ANO5, ANO9, ANXA8, ANXA8L1, AOAH, AP1M2, APBB1, APBB1IP, APCDD1L, APLN, APOA2, APOBEC3B, APOBEC4, APOH, APOL3, APOLD1, AQP1, AQP3, AQP4, AQP7, ARC, ARG1, ARHGAP11A, ARHGAP15, ARHGAP25, ARHGAP30, ARHGAP40, ARHGAP8, ARHGAP9, ARHGEF15, ARHGEF18, ARHGEF38, ARK2C, ARL14, ARL4D, ARL9, ARMC3, ARMH1, ARRDC5, ARSF, ARSH, ARSI, ARSL, ART4, ARX, ASCL1, ASCL4, ASXL3, ATOH7, ATOH8, ATP10A, ATP12A, ATP13A5, ATP1A2, ATP2B3, ATP6V0D2, ATP8A1, AURKB, AVPI1, AXDND1, AZGP1, AZU1, B3GALT2, B3GNT4, B3GNT7, B4GALNT2, B4GALNT3, B4GALNT4, BACH2, BAIAP2L2, BANK1, BARX2, BCAS1, BCL11A, BCL11B, BCL2L14, BCL6B, BDH1, BEND4, BEX1, BEX5, BHLHE40, BICDL2, BIN2, BLK, BLNK, BMP3, BMP5, BMPER, BMX, BNC1, BNIPL, BPIFB4, BPIFC, BRINP1, BRINP3, BRSK2, BTBD16, BTK, BTLA, BTN1A1, BTNL9, BUB1B, BUB1B-PAK6, C10orf105, C10orf67, C10orf90, C11orf21, C11orf87, C11orf96, C11orf97, C12orf42, C12orf56, C14orf132, C14orf39, C16orf54, C19orf33, C19orf38, C1QA, C1QB, C1QL4, C1QTNF12, C1QTNF3, C1QTNF7, C1orf116, C1orf141, C1orf210, C1orf74, C1orf87, C2, C20orf202, C22orf15, C2CD4B, C3AR1, C4A, C4B, C4BPA, C4orf51, C5AR1, C6, C6orf132, C6orf15, C7, C7orf57, C8orf34, C9orf152, CA3, CA4, CABCOCO1, CACNA1D, CACNA1I, CACNG7, CADM1, CADM2, CADPS, CAGE1, CALB2, CALCB, CALHM6, CALML3, CALML5, CALN1, CAMK2N2, CAMK4, CAMKV, CAMP, CAPG, CAPN14, CAPN6, CAPN8, CAPN9, CAPNS2, CARD11, CARD18, CARMIL2, CARNS1, CASKIN1, CASP12, CASP14, CATIP, CATSPER1, CATSPERB, CATSPERD, CAV3, CAVIN2, CBLC, CBR3, CBX2, CBY2, CCBE1, CCDC13, CCDC141, CCDC152, CCDC160, CCDC17, CCDC177, CCDC178, CCDC185, CCDC190, CCDC33, CCDC68, CCDC69, CCDC88C, CCIN, CCL14, CCL15, CCL19, CCL20, CCL21, CCL23, CCL24, CCL25, CCN3, CCNA1, CCNB2, CCR1, CCR2, CCR4, CCR5, CCR6, CCR7, CCR8, CCR9, CD163, CD164L2, CD177, CD180, CD19, CD1B, CD1C, CD1D, CD1E, CD2, CD200R1, CD22, CD226, CD244, CD247, CD27, CD28, CD300C, CD300LF, CD300LG, CD302, CD34, CD37, CD38, CD3D, CD3E, CD3G, CD40LG, CD48, CD5, CD52, CD53, CD55, CD5L, CD6, CD69, CD72, CD79A, CD79B, CD80, CD84, CD8A, CD8B, CD96, CDA, CDC25A, CDC25C, CDCA2, CDCA4, CDH10, CDH12, CDH15, CDH5, CDH7, CDHR1, CDHR4, CDK1, CDK5R2, CDSN, CDT1, CDX1, CDX2, CEL, CENPW, CERS3, CETP, CFAP100, CFAP107, CFAP141, CFAP161, CFAP210, CFAP221, CFAP276, CFAP299, CFAP43, CFAP46, CFAP52, CFAP61, CFAP65, CFAP73, CFAP77, CFAP90, CFAP91, CFAP95, CFD, CFHR1, CFL2, CGB5, CGB8, CHMP4C, CHODL, CHP2, CHRDL1, CHRM1, CHRM2, CHRNA1, CHRNA4, CHRNA5, CHRNB2, CHST4, CIBAR2, CIDEA, CIITA, CIMAP3, CIMIP2B, CIMIP6, CIP2A, CITED2, CITED4, CKAP2L, CKMT1A, CKMT1B, CLCA2, CLCN1, CLDN1, CLDN14, CLDN16, CLDN17, CLDN19, CLDN20, CLDN5, CLEC10A, CLEC11A, CLEC12A, CLEC14A, CLEC17A, CLEC1B, CLEC2A, CLEC2L, CLEC3B, CLEC4C, CLEC4D, CLEC4E, CLEC4F, CLEC4G, CLEC4M, CLEC6A, CLEC9A, CLIC2, CLIC3, CLNK, CLPSL1, CLPSL2, CLSTN2, CLU, CMKLR1, CMTM5, CNFN, CNGB3, CNR1, CNR2, CNTFR, CNTN6, CNTNAP2, CNTNAP5, COL17A1, COL20A1, COL22A1, COL28A1, COL2A1, COL4A3, COL4A4, COL4A6, COL6A5, COL6A6, COLEC10, COLEC12, CORO1A, COX6B2, COX7A1, COX7B2, COXFA4L2, CP, CPA2, CPA3, CPA5, CPAMD8, CPED1, CR1, CR2, CRABP1, CRABP2, CRCT1, CREG2, CRIP1, CRIP3, CRIPTO, CROCC2, CRTAM, CRYBA2, CRYBG2, CRYM, CSAG1, CSAG2, CSAG3, CSDC2, CSF2RB, CSF3, CSN3, CSRNP3, CST1, CST5, CST6, CT45A1, CT45A10, CT83, CTCFL, CTNNA3, CTNND2, CTSE, CTSS, CTSW, CTXND1, CUX2, CWH43, CX3CR1, CXCL1, CXCL13, CXCL3, CXCL5, CXCL9, CXCR1, CXCR2, CXCR4, CXCR5, CXCR6, CXXC4, CYB561D2, CYB5A, CYB5R2, CYBB, CYP1A1, CYP21A2, CYP26A1, CYP2B6, CYP2C18, CYP2F1, CYP2S1, CYP3A7, CYP4F11, CYP4F2, CYP4F22, CYP4F3, CYRIA, CYSLTR1, CYSLTR2, CYSRT1, CYTIP, CYTL1, CYYR1, DAB1, DACH1, DAPK1, DAPL1, DAPP1, DBH, DBX2, DCAF12L1, DCAF12L2, DCAF4L2, DCAF8L1, DCAF8L2, DCC, DCD, DCDC2B, DCSTAMP, DDN, DDO, DDX53, DEFA3, DEFB1, DEFB4A, DEFB4B, DENND1C, DEPP1, DERL3, DES, DGKK, DHRS9, DIO1, DIO2, DIPK1C, DIRAS2, DKK2, DLC1, DLGAP2, DLK2, DLX3, DLX6, DMBT1, DMBX1, DMKN, DMRT2, DMTN, DNAH10, DNAH12, DNAH17, DNAH9, DNAI2, DNAI3, DNAJC5B, DNALI1, DNASE1L3, DNER, DNM3, DOCK11, DOCK2, DOCK8, DPEP1, DPEP2, DPEP3, DPP10, DPP4, DPP6, DPPA2, DPPA4, DPYSL5, DRC1, DRC7, DRGX, DSC1, DSC3, DSCAML1, DSG1, DSG3, DSG4, DSP, DTHD1, DTX1, DUOX1, DUOXA1, DUSP26, DVL3, DYDC1, DYDC2, DYNAP, DYNC1I1, DYNLRB2, DYNLT4, E2F7, EAF2, ECM1, ECSCR, ECT2L, EDAR, EDARADD, EDDM13, EDN3, EEF1A2, EFCAB12, EFHB, EIF4E3, EIF4EBP1, ELAVL4, ELMOD1, ELSPBP1, EMCN, EME1, EMILIN3, EMP2, EMX2, EN1, EN2, ENO4, ENPP6, EPCIP, EPGN, EPHA4, EPHB3, EPHX3, EPN3, ERBB4, ERCC6L, ERFE, ERG, ERICH2, ERICH3, ERLN, ERMN, ERVFRD-1, ERVMER34-1, ERVV-1, ERVV-2, ESCO2, ESPN, ESRP2, ESYT3, ETV4, EVI2B, EVPL, EXO1, EXOC3L4, F12, F2RL2, F8, FABP1, FABP4, FADS6, FAM107A, FAM110C, FAM110D, FAM131C, FAM133A, FAM151A, FAM153A, FAM162B, FAM163B, FAM177B, FAM181B, FAM216B, FAM228A, FAM237A, FAM25A, FAM47E, FAM9C, FANCB, FASLG, FAT2, FAT3, FAT4, FAXDC2, FBN3, FBP1, FBXO27, FCAMR, FCAR, FCER1A, FCER2, FCGR3A, FCMR, FCRL1, FCRL2, FCRL3, FCRL4, FCRL5, FCRL6, FER1L6, FERMT1, FETUB, FFAR4, FGD2, FGD5, FGF11, FGF18, FGF19, FGF7, FGF9, FGFBP1, FGFR4, FGG, FGL2, FIBCD1, FIGNL2, FJX1, FLACC1, FLG, FLG2, FLI1, FLT3, FMN1, FMO2, FNDC10, FNDC5, FOLR2, FOS, FOSL1, FOXB2, FOXD1, FOXD3, FOXE1, FOXE3, FOXG1, FOXI3, FOXL2, FOXL2NB, FOXN1, FOXN4, FOXR2, FPR1, FPR2, FREM3, FRMD3, FRMPD2, FRMPD3, FRRS1L, FRZB, FSTL5, FUT2, FUT3, FUT6, FXYD1, FYB2, FZD4, G6PD, GABRA5, GABRG3, GABRQ, GABRR1, GAD2, GADL1, GAGE1, GAGE2A, GAGE2B, GAGE8, GAL3ST3, GALNT14, GALNT5, GALR1, GALR2, GAP43, GAPT, GAS2, GAS2L2, GAST, GBA3, GBP1, GBP4, GBP5, GBP6, GBP7, GBX2, GCGR, GCSAM, GCSAML, GDF10, GDF7, GDNF, GFI1B, GFRA2, GGT6, GGTA1, GHRL, GIMAP1, GIMAP2, GIMAP4, GIMAP5, GIMAP6, GIMAP7, GIMAP8, GJA4, GJA5, GJB1, GJB2, GJB3, GJB4, GJB5, GJB7, GKN2, GLDN, GLOD5, GLP2R, GLYATL2, GMNC, GNA14, GNG2, GNG4, GNG7, GNGT2, GOLGA6L2, GOLGA6L7, GOLGA7B, GOLT1A, GP1BA, GP2, GP5, GPA33, GPBAR1, GPC5, GPD1, GPER1, GPHB5, GPIHBP1, GPR146, GPR149, GPR15, GPR15LG, GPR17, GPR171, GPR174, GPR18, GPR183, GPR19, GPR65, GPR82, GPR87, GPR88, GPRC5A, GPRIN2, GPRIN3, GPT2, GPX2, GPX3, GRAMD2A, GRB7, GREM2, GRHL2, GRHL3, GRIA1, GRID1, GRID2, GRIN3A, GRIP2, GRK5, GRM4, GRM7, GSDMC, GSG1L, GSTA1, GSTA2, GTSF1, GUCA2A, GYPE, GZMA, GZMK, H2AC13, H2AC17, H2AC7, H2AC8, H2AJ, H2BC9, H3C10, H3C4, H3C7, H3C8, HAL, HAND2, HAP1, HBA1, HBA2, HBB, HBD, HBE1, HBQ1, HECW1, HEG1, HELT, HEPHL1, HES2, HES6, HHIP, HIF3A, HK3, HLA-DMA, HLA-DMB, HLA-DOA, HLA-DOB, HLA-DPA1, HLA-DPB1, HLA-DQA1, HLA-DQA2, HLA-DQB1, HLA-DQB2, HLA-DRA, HLA-DRB1, HLA-DRB5, HMCN2, HMSD, HMX1, HMX2, HNF1B, HNRNPCL2, HOATZ, HOPX, HOXA10, HOXB13, HOXB7, HOXB9, HOXC10, HOXC6, HOXC9, HOXD11, HOXD4, HP, HPDL, HPGD, HPGDS, HPR, HPSE2, HR, HRCT1, HS3ST6, HS6ST3, HSD11B1, HSD17B11, HSD3B2, HSF5, HSH2D, HSPB7, HSPB8, HTR1E, HTR1F, HTR3A, HTR3B, HTR3C, HUNK, HVCN1, HYDIN, ICAM3, ICOS, ID4, IDO1, IDO2, IFNE, IFNG, IGDCC3, IGF2BP1, IGFBPL1, IGFL1, IGFL2, IGFL3, IGFL4, IGLL1, IGLL5, IHH, IKZF1, IKZF3, IL10RA, IL13, IL16, IL17RD, IL17REL, IL18R1, IL18RAP, IL1A, IL1RAPL2, IL20, IL20RA, IL20RB, IL21R, IL22RA1, IL22RA2, IL2RA, IL2RG, IL31RA, IL33, IL36B, IL36G, IL36RN, IL37, IL38, IL3RA, IL40, IL5RA, IL7R, ILDR1, ILDR2, INMT, INPP5D, INSC, INSM1, INSYN2B, IPCEF1, IQANK1, IQCM, IQGAP3, IQUB, IRAG2, IRF6, IRF8, IRS4, IRX4, ISL1, ISL2, ITGA1, ITGA3, ITGA8, ITGAL, ITIH1, ITIH3, ITIH5, ITK, ITLN1, ITLN2, ITM2A, ITPRID1, IVL, JAKMIP1, JAKMIP2, JAKMIP3, JAM2, JAML, JCAD, JCHAIN, JSRP1, JUP, KANK2, KANK3, KASH5, KBTBD11, KBTBD12, KBTBD8, KCNA3, KCNA4, KCNA5, KCNAB1, KCNAB2, KCNB1, KCNE1, KCNH2, KCNH5, KCNH6, KCNIP1, KCNIP3, KCNJ10, KCNJ18, KCNJ3, KCNJ4, KCNK2, KCNK3, KCNK5, KCNK9, KCNMB3, KCNQ3, KCNT2, KCNU1, KCP, KCTD12, KCTD16, KCTD8, KEL, KHDC1L, KIAA0408, KIAA1549L, KIAA2012, KIF18B, KIF19, KIF1A, KIF21B, KIFC1, KIR2DS4, KIR3DL1, KLC3, KLHDC7A, KLHL14, KLHL32, KLHL41, KLHL6, KLK10, KLK11, KLK12, KLK13, KLK2, KLK5, KLK6, KLK7, KLK8, KLK9, KLRB1, KLRC1, KLRC4, KLRC4-KLRK1, KLRD1, KLRK1, KNDC1, KPLCE, KPRP, KRT1, KRT10, KRT12, KRT13, KRT14, KRT15, KRT16, KRT17, KRT19, KRT2, KRT20, KRT23, KRT24, KRT3, KRT31, KRT32, KRT34, KRT35, KRT38, KRT5, KRT6A, KRT6B, KRT6C, KRT72, KRT74, KRT75, KRT76, KRT77, KRT78, KRT79, KRT81, KRT83, KRT84, KRT9, KRTAP13-2, KRTAP17-1, KRTAP19-1, KRTAP2-3, KRTAP29-1, KRTAP3-1, KRTAP4-1, KRTDAP, LAD1, LAIR1, LAMB3, LAMB4, LAPTM5, LARGE2, LAX1, LCE1A, LCE1B, LCE1C, LCE1D, LCE1E, LCE1F, LCE2A, LCE2B, LCE2C, LCE2D, LCE3A, LCE3D, LCE3E, LCE6A, LCK, LCN1, LCN10, LCN2, LCN6, LCN8, LCNL1, LDB2, LDLRAD1, LEFTY2, LEMD1, LEP, LGALS2, LGALS7, LGALS7B, LGI1, LGI3, LHB, LHFPL1, LHFPL3, LHFPL6, LHX1, LHX8, LHX9, LIFR, LILRA2, LILRA4, LILRA5, LILRA6, LILRB1, LIN28A, LIN28B, LIN7A, LINGO3, LIPK, LIPN, LMO1, LMO3, LMOD1, LMOD3, LMTK1, LOC100533997, LOC102723475, LOC102723655, LOC102723713, LOC110384692, LONRF2, LONRF3, LOXHD1, LPAR3, LPL, LPO, LRATD1, LRCOL1, LRP1B, LRP8, LRRC10B, LRRC18, LRRC2, LRRC26, LRRC36, LRRC38, LRRC3B, LRRC4C, LRRC55, LRRC70, LRRC71, LRRC74B, LRRC75A, LRRK2, LRRN2, LRRN3, LRRTM3, LST1, LTA, LTB, LTB4R, LTB4R2, LTBR, LY6D, LY6G6C, LY6H, LY6K, LY75, LY9, LYLDT1, LYPD3, LYPD8, LYZ, MAB21L3, MAB21L4, MACROD2, MAD2L1, MAEL, MAFA, MAGEA1, MAGEA11, MAGEA12, MAGEA3, MAGEA6, MAGEA8, MAGEA9B, MAGEB1, MAGEB17, MAGEB6, MAGEC1, MAMDC2, MAN1A1, MAP1LC3C, MAP3K15, MAP3K19, MAP6D1, MAP7D2, MAPK4, MARCHF1, MARCHF11, MAS1, MB, MC1R, MCEMP1, MCF2, MEF2B, MEGF10, MEGF11, MELK, MELTF, MEOX1, MEOX2, MEP1A, MEST, MEX3A, MFAP4, MFSD12, MGAM2, MGAT3, MGAT5B, MGST1, MIF, MITF, MIXL1, MKRN3, MLLT11, MMP1, MMP10, MMP12, MMP28, MMP3, MMP8, MMRN1, MMRN2, MNDA, MOCOS, MOG, MORN5, MPEG1, MPPED1, MRC1, MRGPRX3, MRLN, MROH2A, MROH5, MS4A1, MS4A14, MS4A15, MS4A6E, MS4A7, MS4A8, MSL3B, MSRB3, MSTN, MT1A, MT1E, MT1M, MT2A, MTCL3, MUC1, MUC15, MUC19, MUC2, MUC20, MUC21, MUC22, MUC5AC, MUC7, MUCL1, MUCL3, MUSK, MYADM, MYBPC1, MYBPHL, MYCN, MYEOV, MYL3, MYO1A, MYO3A, MYO7B, MYOZ1, MYRIP, MYZAP, MZB1, NAA11, NAALAD2, NALF1, NAP1L2, NCCRP1, NCF1, NCKAP1L, NCKAP5, NCMAP, NCR1, NCR3, NDNF, NEB, NECAB2, NECTIN4, NEFL, NEGR1, NEK10, NEK5, NELL1, NELL2, NETO1, NEU2, NEUROD2, NEUROG2, NEXMIF, NEXN, NGB, NGEF, NHLH2, NHLRC4, NIBAN3, NINJ2, NIPAL4, NKAIN2, NKAPL, NKPD1, NKX1-2, NKX2-5, NLGN3, NLGN4X, NLRC3, NLRP10, NLRP3, NLRP7, NMNAT2, NMRK2, NMUR1, NOG, NOSTRIN, NOTCH4, NPAS1, NPBWR1, NPFFR2, NPHS1, NPM2, NPPC, NPR1, NPSR1, NPY, NPY1R, NPY5R, NQO1, NR0B1, NR2F1, NRARP, NRG2, NRG3, NRXN1, NTM, NTMT2, NTNG1, NTSR1, NTSR2, NUDT11, NUGGC, NWD1, NWD2, NXPH1, NXPH3, NXPH4, NYX, OCA2, OCLN, ODAD2, ODAD4, ODAPH, OGDHL, OGN, OLFML1, OLIG1, OLR1, ONECUT1, ONECUT3, OR11A1, OR11H7, OR2W3, OR51B4, OR51B5, OR56A3, OR6C70, OR7A5, ORM1, ORM2, OSCAR, OSTN, OTOG, OTOP2, OTOP3, OTX2, OVCH1, OVCH2, OVOL1, OVOL2, P2RX1, P2RX2, P2RX5, P2RY10, P2RY12, P2RY13, P2RY14, P2RY8, P3H3, PACSIN1, PADI1, PADI4, PAEP, PAGE2, PAK5, PAK6, PAPSS2, PARP15, PARPBP, PATL2, PAX1, PAX5, PAX9, PBK, PBX1, PCARE, PCDH11X, PCDH15, PCDH19, PCDH9, PCDHA10, PCDHA11, PCDHA12, PCDHA3, PCDHAC1, PCDHAC2, PCDHB1, PCDHGA12, PCED1B, PCK1, PCLAF, PCSK9, PDCD1LG2, PDCL2, PDE1C, PDE2A, PDZK1IP1, PDZRN4, PEAK1, PEAR1, PECAM1, PERM1, PERP, PF4, PGLYRP3, PGLYRP4, PHLDA2, PI16, PI3, PIEZO2, PIGR, PIGX, PIK3AP1, PIK3C2G, PIK3CG, PIM2, PIP5K1B, PITX1, PITX2, PKHD1L1, PKNOX2, PKP1, PKP3, PLA2G1B, PLA2G2A, PLA2G2D, PLA2G2F, PLA2G3, PLA2G4B, PLA2G4D, PLA2G4E, PLA2G4F, PLAAT5, PLAC1, PLAC8, PLAC9, PLCL2, PLCXD3, PLD5, PLEK, PLEKHA6, PLEKHG4B, PLEKHN1, PLK1, PLN, PLPP4, PLPPR3, PM20D1, PNLIPRP3, PNMA2, PNMA5, PNOC, PNPLA1, PODNL1, POF1B, POLR2H, POM121L2, POU2AF1, POU2F2, POU2F3, POU3F1, POU3F3, PPBP, PPDPFL, PPIL6, PPL, PPP1R14A, PPP1R16B, PPP1R27, PPP1R36, PPP1R42, PPP2R2C, PPP4R3C, PRAC1, PRAC2, PRAME, PRAP1, PRB2, PRB3, PRB4, PRC1, PRDM1, PRDM9, PRELP, PRG4, PRH1, PRKCB, PRKCE, PRKCQ, PRKG2, PRL, PROK2, PROM2, PROX2, PRR15L, PRR20G, PRR29, PRR4, PRR5-ARHGAP8, PRR9, PRSS22, PRSS27, PRSS3, PRSS56, PRSS8, PRTFDC1, PRTG, PSAPL1, PSG4, PSG5, PSMA8, PSORS1C2, PTCHD1, PTCRA, PTGDR2, PTGER2, PTGER4, PTH1R, PTHLH, PTK6, PTPN22, PTPN6, PTPRC, PTPRM, PTPRN, PTPRN2, PTPRQ, PTPRT, PTPRU, PTTG1, PURG, PYDC1, PYHIN1, QRFPR, RAB25, RAB26, RAB37, RAB3B, RAD51AP2, RAET1E, RAET1L, RALYL, RAMP1, RANBP3L, RARRES1, RASAL3, RASGRP1, RASGRP2, RASGRP4, RASIP1, RASSF5, RASSF6, RBBP8NL, RBM20, RBP5, RCAN2, RCSD1, RDH12, RECQL4, RELN, RERGL, RETN, RFC4, RFX4, RGL3, RGMA, RGS11, RGS13, RGS18, RGS7, RGS7BP, RHBDL2, RHCG, RHEX, RHOD, RHOH, RHOV, RIC3, RIIAD1, RIMS1, RIMS2, RIPOR2, RIPPLY2, RIPPLY3, RNASE10, RNASE4, RNASE7, RND1, RNF180, RNF182, RNF222, RNF225, ROR1, RP1, RPL39L, RPRM, RPTN, RRAD, RRM2, RSPH1, RSPH10B2, RSPO1, RSPO3, RTBDN, RTKN2, RTL1, RTN4RL2, RTP1, RTP3, RTP5, RUFY4, RUMY2, RUMY3, RUMY4, RXFP1, S100A12, S100A14, S100A2, S100A4, S100A7, S100A7A, S100A8, S100A9, S100P, S1PR1, S1PR3, S1PR4, S1PR5, SAA2-SAA4, SACK1A, SACK1B, SACK1C, SACK1F, SAGE1, SALL3, SAMD3, SAMSN1, SAPCD2, SASH3, SAXO2, SBK1, SBSN, SCARA5, SCARB1, SCGB3A1, SCGB3A2, SCIMP, SCN11A, SCN1A, SCN2B, SCN3B, SCN4B, SCN5A, SCN7A, SCNN1A, SCNN1B, SCNN1G, SCUBE1, SCUBE2, SDR16C5, SDR9C7, SEC14L4, SEC14L6, SELENOP, SELENOV, SELL, SELP, SEMA4B, SEMA4D, SEPTIN1, SEPTIN14, SERINC2, SERPINA1, SERPINA11, SERPINA12, SERPINA9, SERPINB12, SERPINB13, SERPINB2, SERPINB3, SERPINB4, SERPINB5, SERPINB7, SERPINB9, SERPIND1, SERTM1, SERTM2, SEZ6L, SFN, SFTA2, SFTPA2, SFTPB, SFTPC, SGCZ, SGMS2, SGSM1, SH2D1A, SH2D1B, SH2D4B, SH2D5, SH3RF2, SHANK1, SHE, SHISA3, SHISA8, SHISA9, SHISAL2A, SHOC1, SHOX2, SHROOM4, SIAH3, SIDT1, SIGLEC10, SIGLEC11, SIGLEC14, SIGLEC16, SIGLEC6, SIM2, SIRPB2, SIRPG, SIT1, SIX2, SKA1, SKA3, SLA, SLA2, SLAMF1, SLAMF6, SLAMF7, SLAMF9, SLC12A3, SLC15A1, SLC15A2, SLC16A1, SLC16A4, SLC16A6, SLC17A8, SLC18A1, SLC18A2, SLC18A3, SLC1A2, SLC1A4, SLC1A7, SLC22A3, SLC22A31, SLC24A2, SLC26A7, SLC26A9, SLC27A3, SLC34A2, SLC35G1, SLC35G3, SLC38A1, SLC38A8, SLC39A2, SLC40A1, SLC47A2, SLC51B, SLC5A8, SLC67A1, SLC6A11, SLC6A14, SLC6A2, SLC6A20, SLC7A10, SLC7A3, SLC7A7, SLC8A1, SLC9A4, SLCO1A2, SLCO2A1, SLCO4A1, SLCO6A1, SLFN12L, SLIT3, SLITRK1, SLITRK3, SLN, SLPI, SLURP1, SMCO2, SMCO3, SMCP, SMIM10, SMIM43, SMIM45, SMTNL2, SNAP91, SNCAIP, SNTB1, SNTN, SNX20, SNX22, SNX31, SOHLH1, SORBS2, SOST, SOSTDC1, SOWAHA, SOX11, SOX15, SOX17, SOX2, SOX21, SP140, SP9, SPAAR, SPACA1, SPACA3, SPANXB1, SPANXC, SPANXD, SPATA13, SPATA31C1, SPATA31C2, SPC24, SPDYC, SPIB, SPIC, SPINK1, SPINK13, SPINK2, SPINK5, SPMIP5, SPMIP6, SPN, SPNS2, SPOCK2, SPOCK3, SPRED3, SPRR1A, SPRR1B, SPRR2A, SPRR2B, SPRR2D, SPRR2E, SPRR2F, SPRR2G, SPRR3, SPRR4, SPRY4, SPTLC3, SPTSSB, SRD5A2, SRL, SRRM3, SRSF12, SRXN1, SSTR1, SSTR3, SSTR5, ST6GALNAC3, STAB2, STAP1, STARD9, STAT4, STATH, STEAP3, STK32A, STMND1, STON1-GTF2A1L, STRC, STXBP5L, STXBP6, SUCNR1, SULT1A2, SULT1B1, SULT1C4, SULT2B1, SUN3, SUSD3, SUSD5, SVEP1, SYCE1, SYNDIG1L, SYNE3, SYNPO2L, SYNPR, SYT15, SYT5, SYT8, SYTL5, TACSTD2, TAFA1, TAGAP, TAGLN3, TAL1, TAMALIN, TARP, TAS2R38, TASL, TBC1D10C, TBC1D26, TBL1Y, TBX20, TBX21, TCEAL2, TCEAL7, TCF24, TCF4, TCHH, TCHHL1, TCL1A, TCN1, TDRD10, TDRD12, TDRD15, TDRD5, TECTB, TEDC2, TEKT1, TEKT4, TENM2, TENT5B, TENT5C, TESPA1, TEX14, TEX19, TEX26, TEX35, TFCP2L1, TFEC, TFF2, TG, TGFBR2, TGM1, TGM2, TGM3, TGM5, TGM6, TH, THEMIS, TIFAB, TIGIT, TIMD4, TINCR, TIPE2, TK1, TLL1, TLR10, TLR3, TLR7, TLR8, TLX2, TLX3, TM4SF18, TM4SF4, TMC8, TMEFF1, TMEFF2, TMEM100, TMEM114, TMEM125, TMEM130, TMEM132C, TMEM132D, TMEM132E, TMEM139, TMEM150B, TMEM151A, TMEM151B, TMEM156, TMEM158, TMEM171, TMEM179, TMEM184A, TMEM190, TMEM212, TMEM213, TMEM220, TMEM229A, TMEM232, TMEM233, TMEM244, TMEM270, TMEM273, TMEM40, TMEM45A, TMEM54, TMEM72, TMEM79, TMEM88, TMIGD2, TMPRSS11A, TMPRSS11B, TMPRSS11D, TMPRSS11E, TMPRSS11F, TMPRSS15, TMPRSS2, TMPRSS4, TMPRSS6, TMSB15A, TMT1A, TNFAIP8, TNFRSF10C, TNFRSF12A, TNFRSF13B, TNFRSF13C, TNFRSF17, TNFRSF18, TNFRSF9, TNFSF11, TNFSF12, TNFSF13, TNFSF15, TNFSF8, TNMD, TNS4, TNXB, TOGARAM2, TOX, TOX3, TP53AIP1, TP53TG3D, TP53TG3E, TP53TG3F, TP63, TPPP3, TPSD1, TPSG1, TPTE, TRAF3IP3, TRARG1, TRAT1, TRDN, TREML2, TRIM15, TRIM17, TRIM29, TRIM58, TRIM61, TRIM63, TRIM71, TRIM72, TRIML2, TRMT9B, TRPM8, TRPV2, TRPV3, TSBP1, TSC22D3, TSHR, TSPAN19, TSPAN4, TSPAN8, TTC16, TTC24, TTC9, TTLL6, TTYH3, TUBA4B, TUBA8, TUBAL3, TUNAR, TXK, TXNIP, UBAP1L, UBASH3A, UBE2C, UBXN10, UCN2, UCN3, UGT1A1, UGT1A10, UGT1A6, UGT1A7, UGT1A8, UGT1A9, UGT2A1, UGT2B17, UGT2B4, UGT3A2, UHRF1, UNC13B, UNC13C, UNC5D, UNC93A, UPB1, UPK1A, UPP1, USH1C, USH1G, VAMP5, VANGL2, VASH2, VAV1, VAV3, VCAM1, VCX, VCX3A, VEGFD, VEPH1, VGF, VGLL3, VNN2, VPREB3, VSIG1, VSIG10L, VSIG4, VSNL1, VWA3A, VWA3B, VWC2, WDFY4, WDR64, WDR72, WDR87, WFDC1, WFDC12, WFDC5, WFDC6, WFIKKN2, WIF1, WIPI1, WNK2, WNT10B, WNT7B, WSCD1, XAGE2, XAGE3, XCR1, XDH, XKR4, XRCC2, XXYLT1, ZAP70, ZBBX, ZBP1, ZBTB16, ZBTB32, ZC3H12D, ZCCHC12, ZEB2, ZFP2, ZIC3, ZIC4, ZMAT1, ZNF154, ZNF280A, ZNF366, ZNF474, ZNF540, ZNF556, ZNF648, ZNF689, ZNF695, ZNF703, ZNF711, ZNF727, ZNF750, ZNF80, ZNF831
